Paper: PMC9013654 (part 6 of 10)
Source: Rummagene, which extracts columns of genes from supplementary tables. Genes are given as human symbols even where the study used another organism, and not in the table's order.

Column: mmc5.xlsx-27-gene
Caption: Supplementary data 5Datasets of 47 major cell types identified
Genes (863): AAK1, ABLIM1, ACAA1, ACAP1, ACTB, ACTG1, ADA2, ADAM15, ADAM28, ADAM8, ADAP2, ADD3, ADGRG1, ADISSP, AHNAK, AHR, AIF1, AKNA, ALCAM, ALDH2, ALDOA, ALOX5, ALOX5AP, ANKRD49, ANXA1, ANXA2, ANXA2R, ANXA5, AP1S2, AP2S1, APEX1, APLP2, APOBR, APOL6, AQP3, ARAP2, AREG, ARF5, ARF6, ARGLU1, ARHGAP31, ARHGDIB, ARHGEF1, ARHGEF3, ARID5B, ARPC1B, ARPC3, ARPC5L, ARRB2, ASAP1, ATF3, ATG3, ATM, ATP2A3, ATP2B1, ATP5F1A, ATP5F1B, ATP5F1C, ATP5MC2, ATP5MC3, ATP5MF, ATP5PB, ATP6AP1, ATP6V0B, ATP6V0D1, ATP6V1F, ATP6V1G1, ATP8A1, B2M, BAIAP2, BANK1, BASP1, BBLN, BCAS2, BCL11B, BCL2A1, BHLHE40, BID, BIN1, BIN2, BIRC3, BLVRB, BRK1, BTG1, BTG2, BTK, BTN3A1, BTN3A2, BTN3A3, C12orf57, C12orf75, C19orf38, C1QBP, C1orf162, C1orf21, C1orf54, C5AR1, CACNA2D3, CALHM6, CALM1, CALM2, CAMK1, CAMK4, CAPG, CAPNS1, CASP1, CASP8, CAT, CBLB, CCDC88A, CCDC88C, CCL3L1, CCL4, CCL5, CCND3, CCR7, CCT6A, CD1C, CD1D, CD1E, CD2, CD247, CD27, CD28, CD300C, CD302, CD320, CD33, CD36, CD3D, CD3E, CD3G, CD4, CD47, CD5, CD52, CD6, CD68, CD69, CD7, CD74, CD82, CD83, CD86, CD8A, CD8B, CD96, CD99, CDC25B, CDC42EP3, CDKN1A, CDKN1B, CEBPB, CEBPD, CEMIP2, CENPC, CEP78, CFP, CHD2, CHIC2, CHMP1B, CIITA, CIMAP1B, CIRBP, CKLF, CLEC10A, CLEC12A, CLEC2D, CLEC4A, CLEC7A, CLIC1, CLIC2, CLIC3, CLTA, CNPPD1, CNPY3, COL9A2, COMMD9, COMT, COTL1, COX5A, COX7B, COX8A, COXFA4L3, CPPED1, CPVL, CREBRF, CREG1, CRIP1, CRTAP, CSF1R, CSF2RA, CSF3R, CST3, CST7, CSTA, CSTB, CTNNA1, CTSA, CTSB, CTSD, CTSH, CTSW, CTSZ, CXCL16, CYBA, CYC1, CYFIP2, CYP2S1, CYRIA, CYTH1, DAZAP2, DBI, DDAH2, DDIT4, DDX24, DDX5, DDX6, DECR1, DENND2D, DGKA, DIP2A, DNAJB1, DNAJB6, DNAJC15, DNAJC4, DPYSL2, DSTN, DUSP1, DUSP2, DUSP23, DUSP3, DUSP6, EAPP, EEF1D, EHD1, EIF2AK4, EIF3K, EIF3L, EIF4A1, EIF4A2, EIF4EBP1, ELF1, ELOVL1, EMB, EML4, EMP1, ENHO, ENO1, ENTPD1, ETHE1, ETS1, ETS2, ETV3, ETV6, EVL, FABP5, FAM107B, FBP1, FCER1A, FCER1G, FCGR2B, FCGR3A, FCGRT, FCMR, FCN1, FCRL6, FES, FGD2, FGFBP2, FGL2, FGR, FKBP11, FKBP1A, FLT3, FLT3LG, FOS, FOSB, FTH1, FYB1, G0S2, G3BP2, GAA, GABARAP, GADD45B, GAPDH, GATA3, GBP5, GDI2, GIMAP1, GIMAP4, GIMAP7, GLB1, GLG1, GLIPR1, GLRX, GNA15, GNAI2, GNAQ, GNB2, GNG2, GNG5, GNLY, GOLGA4, GPAT3, GPR183, GPR65, GRAP2, GRN, GSN, GSTP1, GUSB, GYPC, GZMA, GZMB, GZMH, GZMM, H2AC6, HACD4, HADHA, HAVCR2, HBEGF, HCK, HCST, HDAC9, HEBP1, HERPUD1, HERPUD2, HES1, HEXB, HIGD2A, HIP1, HLA-A, HLA-B, HLA-C, HLA-DMA, HLA-DMB, HLA-DOA, HLA-DPA1, HLA-DPB1, HLA-DQA1, HLA-DQA2, HLA-DQB1, HLA-DRA, HLA-DRB1, HLA-DRB5, HLA-E, HLA-F, HMGA1, HMOX1, HNMT, HNRNPDL, HOPX, HP1BP3, HSPA8, ICAM1, ICAM2, ID1, ID2, ID3, IDS, IER3, IFI30, IFITM1, IFITM2, IFITM3, IGF2R, IGFBP7, IGFLR1, IGSF6, IKZF3, IL13RA1, IL18, IL1R2, IL2RB, IL2RG, IL32, IL6R, IL7R, IMPA2, INPP4B, INSIG1, IRF1, IRF5, IRF8, ISG20, ITGA4, ITGAL, ITGAX, ITK, ITM2A, ITM2B, JAK2, JAML, JUN, KCNA3, KCNK6, KCTD12, KDM6B, KIAA0930, KLF10, KLF12, KLF2, KLF3, KLF4, KLRB1, KLRC3, KLRD1, KLRF1, KLRG1, KYNU, LAIR2, LAMTOR2, LAP3, LAPTM4A, LAT, LAT2, LBH, LCK, LDHA, LDHB, LDLRAP1, LEF1, LEPROTL1, LGALS1, LGALS2, LGALS3, LGALS9, LGMN, LILRA2, LILRB2, LILRB3, LILRB4, LIME1, LIMS1, LITAF, LMNA, LRMDA, LRP1, LRRC25, LRRFIP1, LSP1, LST1, LTB, LTBR, LY86, LY9, LYAR, LYZ, MACROH2A1, MAFB, MAL, MAN2B1, MAP1LC3B, MAP3K20, MAP3K8, MAPRE2, MARCHF1, MAT2A, MAT2B, MATK, MAX, MBOAT7, MBP, MCL1, MCTP1, MCTP2, MEF2C, MGAT1, MGAT4A, MGST1, MGST2, MIDN, MLLT3, MLLT6, MMD, MNDA, MPEG1, MPST, MRFAP1L1, MS4A6A, MT-ATP8, MT-ND2, MTDH, MTFP1, MTMR11, MTMR14, MTSS1, MXD1, MYADM, MYD88, MYH9, MYL12A, MYO1G, N4BP2L2, NAGA, NAGK, NAIP, NANS, NBPF14, NBPF26, NCF1, NCF2, NCOR2, NCR3, NDRG2, NDUFB5, NDUFS7, NDUFS8, NELL2, NIPSNAP3A, NKG7, NLRC3, NLRC5, NME2, NOP53, NOPCHAP1, NOSIP, NPC2, NPM1, NR4A1, NR4A3, NREP, NRGN, NRROS, NT5C3A, NUCB2, NXT1, OCIAD2, ODF2L, OGT, OPTN, ORMDL3, OSM, OSTC, OXA1L, OXNAD1, P2RY8, PABPC1, PAK1, PARP8, PARVG, PATL2, PBXIP1, PCBD1, PCBP1, PCED1B, PDE3B, PDE4D, PEA15, PGLS, PGRMC1, PHACTR1, PHC3, PHF1, PHF3, PHLDA2, PID1, PIK3IP1, PILRA, PIM1, PIM2, PIM3, PITPNC1, PKM, PLAAT4, PLAUR, PLBD1, PLCB2, PLCG1, PLD3, PLD4, PLEKHA1, PLEKHO1, PLP2, PLSCR1, PLXDC2, PLXNB2, POLR3GL, PON2, POU2F2, PPA1, PPBP, PPIA, PPIF, PPP1R2, PPP2R5C, PPP3CC, PPT1, PRAM1, PRCP, PRDX3, PRELID1, PRF1, PRKCD, PRKCH, PRKCQ, PRMT2, PRMT2IP, PRP4K, PRSS23, PSAP, PSIP1, PSMA4, PTGER2, PTPN4, PTPN6, PTPRC, PTPRCAP, PTPRE, PTRHD1, PXN, PYCARD, PYHIN1, RAB11FIP1, RAB29, RAB31, RAB32, RAB34, RAB37, RABAC1, RABGAP1L, RAC1, RAC2, RAD21, RALA, RAP1B, RASA2, RASA3, RASA4, RASGRP1, RASGRP2, RASSF1, RASSF4, RBL2, RBPJ, RCC1, RCC2, RGS1, RGS18, RGS2, RHOF, RHOG, RHOH, RICTOR, RILPL2, RIN3, RIPOR2, RNASE2, RNASE6, RNASET2, RNF11, RNF125, RNF130, RNF167, RNF213, RNH1, RNPEP, RORA, RPL23, RPL3, RPL30, RPL36AL, RPLP0, RPS11, RPS12, RPS15A, RPS17, RPS2, RPS24, RPS25, RPS27, RPS27A, RPS29, RPS3, RPS6KA4, RSRP1, RTN1, RTN4, RUNX3, S100A10, S100A11, S100A12, S100A4, S100A6, S100A8, S1PR1, S1PR5, SAMD3, SAMHD1, SARAF, SAT1, SATB1, SCML4, SCNM1, SEC11A, SEC13, SEC61B, SEC62, SELENOK, SELENOM, SELPLG, SEMA4A, SEPTIN1, SEPTIN6, SERINC1, SERPINB1, SET, SF3B1, SFI1, SFXN1, SGK1, SH2B3, SH2D1A, SH2D2A, SH3TC1, SH3YL1, SHTN1, SIGIRR, SIRPA, SKAP1, SKP1, SLA2, SLC12A9, SLC25A3, SLC25A5, SLC25A6, SLC37A2, SLC44A2, SLC8A1, SLFN5, SMCHD1, SNAI1, SNRPN, SNX10, SNX3, SOD1, SOD2, SORL1, SPECC1, SPI1, SPINT1, SPINT2, SPOCK2, SPON2, SPTLC2, SRPK2, SRSF3, SRSF7, SSH2, SSR1, SSR3, STAT4, STK17A, STK4, STMN1, STX11, SULF2, SUN2, SVIP, SYK, SYNE1, SYNE2, SYNGR2, SYTL1, SYTL3, TAF1D, TAF7, TAGLN2, TALDO1, TAMALIN, TAPBP, TBC1D10C, TC2N, TCF7, TECR, TENT5C, TESPA1, TGFBI, TGFBR3, THEMIS, THEMIS2, THUMPD1, TIMP1, TKT, TLE5, TMC6, TMC8, TMEM14C, TMEM50A, TMSB10, TNFAIP2, TNFAIP3, TNFRSF14, TNFSF13, TNFSF13B, TNIK, TNRC6C, TOMM7, TPD52, TPI1, TPP1, TPST2, TRAF3IP3, TRAPPC5, TRAT1, TSC22D3, TSEN34, TSEN54, TSPAN4, TSPO, TSPYL2, TSTD1, TTC38, TUBA1B, TUBA4A, TUT4, TXK, TXN, TXNDC17, TXNIP, TYMP, TYROBP, UBB, UBE2B, UBE2E2, UHMK1, UNC119, UNC93B1, UPK3A, UQCRC1, VAMP2, VAMP8, VASP, VCAN, VDAC1, VEGFA, VIM, VPS35, VPS37B, VSIR, WARS1, WBP2, WDFY4, WIPF1, YBX1, YBX3, YIF1B, YPEL5, YWHAE, YWHAQ, YWHAZ, ZAP70, ZBTB20, ZFHX3, ZFP36, ZFP36L2, ZMIZ1, ZNF107, ZNF385A, ZNF503, ZRANB2, ZYX

Column: mmc5.xlsx-28-gene
Caption: Supplementary data 5Datasets of 47 major cell types identified
Genes (490): ABHD17A, ABI3, ACTN4, ADAM8, ADGRE5, ADGRG1, AIF1, AKNA, AKR1C3, ALDH2, ALOX5, ALOX5AP, ANXA5, ANXA6, AOAH, AP1S2, APLP2, APMAP, APOBEC3G, AQP3, AREG, ARL4C, ARL6IP5, ARPC2, ARPC5L, ASCL2, ATP2B4, B2M, BACH2, BBLN, BCL2A1, BIN2, BIRC3, BSG, C12orf75, C19orf38, C1orf162, C1orf21, C5AR1, CALHM6, CALM1, CALM3, CALR, CAMK4, CAPG, CAPN2, CAVIN2, CCL4, CCL5, CCND3, CCR7, CD14, CD160, CD244, CD247, CD27, CD28, CD300A, CD302, CD320, CD36, CD37, CD4, CD44, CD55, CD63, CD68, CD7, CD74, CD79B, CD83, CD8A, CD99, CDK2AP2, CDKN1A, CEMIP2, CEP78, CFD, CFL1, CFP, CHCHD10, CHST12, CIMAP1B, CLEC12A, CLEC2B, CLEC7A, CLIC3, CLU, CMC1, COTL1, CPPED1, CPVL, CRTAP, CSF3R, CST3, CST7, CSTA, CTSA, CTSB, CTSC, CTSH, CTSS, CTSW, CTSZ, CX3CR1, CYBA, CYBB, CYFIP2, CYRIB, DBI, DDIT4, DGKA, DHRS7, DIP2A, DNAJB6, DNAJC1, DOK2, DSTN, DUSP1, DUSP2, DUSP6, EEF1A1, EEF1B2, EEF1G, EEF2, EFHD2, EIF2S3, EIF3E, EIF3H, EIF3L, ENC1, EVI2B, F13A1, F2R, FCGR3A, FCGRT, FCN1, FCRL6, FGFBP2, FGL2, FKBP11, FLNA, FLT3LG, FOS, FOXP1, FPR1, FTL, FYN, GABARAP, GCA, GDI2, GK5, GNG11, GNG2, GNLY, GNPTAB, GPR183, GPR65, GRAP2, GRINA, GRN, GTF3C1, GUK1, GZMA, GZMB, GZMH, GZMM, H2AC6, HCK, HCST, HIF1A, HLA-A, HLA-B, HLA-C, HLA-DMA, HLA-DMB, HLA-DPB1, HLA-DQA1, HLA-DQB1, HLA-DRA, HLA-DRB1, HLA-E, HLA-F, HOPX, HSP90AA1, HVCN1, ID2, IDH2, IER2, IER3, IFI27L2, IFI30, IFITM1, IFITM2, IFNGR2, IGFBP7, IGSF6, IL2RB, IL2RG, IL32, IL7R, INPP4B, IRF8, ITGA2B, ITGAL, ITGAM, ITGB1, ITGB2, ITGB7, JAML, JAZF1, JUN, JUNB, KIR2DL3, KIR3DL1, KIR3DL2, KLRB1, KLRC1, KLRC2, KLRC3, KLRD1, KLRF1, KLRG1, LAIR2, LCK, LDHB, LEF1, LEPROTL1, LGALS2, LGALS3, LGALS9, LILRA5, LILRB2, LITAF, LRP10, LST1, LTA4H, LTB, LY86, LYAR, LYZ, MAFB, MAL, MAP3K7CL, MAP3K8, MAPRE2, MARCHF1, MATK, MBP, MCTP2, MCUB, MCUR1, MEF2C, MNDA, MPEG1, MPIG6B, MRPL10, MS4A6A, MS4A7, MSN, MYH9, MYL12A, MYL12B, MYL9, MYO1F, MYOM2, NAMPT, NCF1, NCF2, NCF4, NCR1, NCR3, NDUFB7, NELL2, NFATC2, NFKBIZ, NHERF1, NINJ1, NKG7, NOSIP, NPC2, NR4A1, NRGN, OPTN, OSBPL5, OST4, OSTF1, PABPC1, PAXX, PDE4B, PDIA3, PECAM1, PELI1, PF4, PF4V1, PFN1, PGD, PGRMC1, PILRA, PIM2, PLAAT3, PLAAT4, PLAC8, PLAUR, PLBD1, PLEKHF1, PLK3, PLP2, POFUT4, POU2F2, PPBP, PPP1CA, PPP1R12A, PPP1R15A, PPP1R18, PPP2R5C, PPP3CC, PPT1, PRDX3, PRF1, PRKAR2B, PRKCH, PRSS23, PSAP, PSMB9, PTGDR, PTGDS, PTGS1, PTPN4, PTPRCAP, PXN, PYCARD, PYHIN1, RAB1B, RAB29, RAB31, RAB37, RAC2, RACK1, RALGDS, RALY, RAP1B, RASSF1, RCAN3, RGCC, RGS2, RHOB, RHOC, RILPL2, RNASET2, RNF11, RNF115, RNF130, RNF166, RNF213, RPL10A, RPL11, RPL12, RPL13, RPL13A, RPL18, RPL18A, RPL22, RPL23, RPL30, RPL32, RPL34, RPL36, RPL36A, RPL39, RPL4, RPL5, RPL7, RPL8, RPL9, RPLP0, RPLP1, RPS11, RPS12, RPS13, RPS2, RPS23, RPS3A, RPS4X, RPS5, RPS6KA1, RPS8, RPS9, RSL1D1, RUNX3, S100A11, S100A12, S100A8, S100A9, S1PR5, SAMD3, SAMHD1, SARAF, SATB1, SCP2, SDCBP, SELL, SELPLG, SEPTIN7, SERINC5, SERP1, SERPINA1, SESN3, SGK1, SH2D1B, SH2D2A, SH3BGRL3, SIGIRR, SKAP1, SLA2, SLAMF7, SLC11A1, SLC25A37, SLC25A6, SLC2A3, SLC44A2, SLC7A7, SNX2, SOCS3, SOD2, SPARC, SPI1, SPN, SPON2, STAT4, STOM, STX11, SUN2, SYK, SYNE1, SYNE2, SYNGR1, SYNGR2, SYPL1, SYTL3, TADA3, TBX21, TCF25, TCF7, TFDP2, TGFB1, TGFBI, TGFBR3, TIGIT, TKT, TLN1, TMEM109, TMEM123, TMEM14C, TMEM154, TMEM176B, TMSB4X, TNFAIP2, TNFSF13B, TOX, TPST2, TPT1, TRABD2A, TRAT1, TREML1, TSC22D3, TSEN54, TSPAN32, TSPO, TSPOAP1, TTC38, TUBB1, TXK, TYMP, UBB, VCAN, VCL, VIM, VPS37B, VSIR, WARS1, WDR1, WIPF1, XCL2, YWHAQ, YWHAZ, ZAP70, ZEB2, ZFP36L1, ZNF683

Column: mmc5.xlsx-29-gene
Caption: Supplementary data 5Datasets of 47 major cell types identified
Genes (598): AAK1, ABI3, ABRACL, ACAP1, ACP5, ACTB, ACTG1, ACTN1, ADGRG1, ADH5, ADSL, AGTRAP, AIF1, ALDH2, ALOX5, ANP32B, ANXA1, ANXA11, ANXA2, AOAH, APLP2, APMAP, APP, AQP3, ARHGAP45, ARHGDIB, ARHGEF1, ARID5B, ARL6IP1, ASAH1, ASXL1, ATF7IP2, ATP5F1C, ATP6V0E2, ATXN7L1, BATF, BBLN, BCL2A1, BHLHE40, BIN1, BIRC3, BLVRB, BTG3, BUB3, C19orf38, C1orf162, C1orf21, C5AR1, CACYBP, CALHM6, CAMK4, CAPZA1, CAPZB, CARHSP1, CASP8, CCDC141, CCDC167, CCL3, CCL4, CCL5, CCM2, CCND3, CCR10, CCR4, CCR6, CD14, CD2, CD27, CD28, CD300A, CD302, CD36, CD3D, CD3E, CD3G, CD4, CD44, CD47, CD5, CD52, CD59, CD6, CD63, CD68, CD7, CD74, CD82, CD83, CD84, CD8A, CD8B, CDC25B, CDC42EP3, CDCA7, CDHR3, CDKN1A, CDKN1B, CEBPB, CEBPD, CENPK, CFD, CFP, CHURC1, CIMAP1B, CLDND1, CLEC12A, CLEC7A, CLIC3, CMC1, CMTM7, CNN2, CORO1A, CORO1B, CORO2A, COX5A, CPNE2, CPPED1, CPVL, CREG1, CRIP1, CRIP2, CSF3R, CSK, CST3, CST7, CSTA, CSTB, CTLA4, CTSD, CTSH, CTSS, CTSW, CUTA, CX3CR1, CXCR3, CYBA, CYBB, CYLD, DDIT4, DEF6, DENND10, DENND3, DGKA, DNAJB1, DNPH1, DOK2, DUSP1, DUSP16, DUSP2, DUSP4, DUSP6, DYNLRB1, EEF1B2, EEF2, EEIG1, EFHD2, EID1, EIF3A, EIF3F, ELOVL5, EML4, EPB41, EPC1, EPSTI1, ESYT1, ETFB, ETS1, EVL, EZR, F5, FAM107B, FANK1, FAS, FCER1G, FCGR3A, FCGRT, FCMR, FCN1, FCRL6, FDFT1, FGFBP2, FGFR1OP2, FGL2, FGR, FLOT1, FLT3LG, FNBP1, FOS, FOSL2, FOXP1, FOXP3, FPR1, FTH1, FTL, FXYD5, FYB1, GABARAPL1, GALM, GAPDH, GATA3, GBP1, GBP2, GBP5, GCA, GIMAP4, GK5, GLG1, GLRX, GLUL, GMFG, GNLY, GNPTAB, GPR155, GPR183, GPR65, GPRIN3, GRAP2, GRINA, GRN, GSAP, GSTK1, GSTP1, GTF3C6, GYPC, GZMA, GZMB, GZMH, GZMK, GZMM, H2AC19, H2AZ2, HACD1, HAPLN3, HCK, HCLS1, HCST, HIF1A, HINT1, HLA-A, HLA-DMB, HLA-DPB1, HLA-DQB1, HLA-DRB1, HMGB2, HMGN2, HMGN3, HNRNPLL, HOPX, HPGD, HPRT1, HSP90B1, HSPA5, HSPA8, IBTK, ICOS, ID2, IER2, IER3, IFI30, IFITM2, IFITM3, IFNGR1, IFNGR2, IGBP1, IGFBP7, IGSF6, IKBKE, IKZF2, IL10RA, IL16, IL2RA, IL2RG, IL32, IL6R, IL7R, IRF8, ISG15, ISG20, ITGAM, ITGAX, ITGB1, ITGB2, ITK, ITM2A, JAK3, JPT1, JUN, KCNA3, KLF10, KLRB1, KLRC3, KLRD1, KLRF1, KLRG1, LAT, LAT2, LCK, LDHB, LEF1, LEPROTL1, LGALS2, LGALS3, LILRA5, LILRB1, LILRB2, LIMD2, LIME1, LITAF, LMNA, LPXN, LSM2, LST1, LTB, LY86, LYN, LYZ, MAD1L1, MAFB, MAL, MAP3K8, MAP4K1, MARCHF1, MAT2B, MATK, MCTP2, MCUB, MEF2C, METRNL, MFNG, MIDN, MMADHC, MNDA, MPEG1, MS4A6A, MS4A7, MT-ATP8, MT-ND1, MT-ND2, MT-ND3, MT-ND4, MT1E, MT1F, MT1X, MT2A, MXD1, MYH9, MYO1G, MZT2A, NAMPT, NAP1L4, NBPF15, NCF1, NCF2, NCOA4, NCOR2, NCR3, NDUFB9, NECAP2, NELL2, NFKBIA, NHERF1, NIBAN1, NINJ1, NINJ2, NKG7, NME4, NOSIP, NOTCH2, NPC2, NPDC1, NR4A1, NRGN, NSD3, NUDT5, OCIAD2, OGDH, OGT, OPTN, P2RY10, PAG1, PARP1, PBXIP1, PCSK7, PDCD5, PECAM1, PELI1, PFDN4, PFKL, PFKP, PFN1, PGD, PGM2L1, PGRMC1, PHACTR2, PHF11, PI16, PIK3IP1, PILRA, PIM2, PKIA, PLAC8, PLAUR, PLBD1, PLEK, PLSCR3, PMAIP1, POLR1D, PPBP, PPIA, PPM1G, PPP1CA, PPP1CC, PPP1R15A, PPP1R18, PPP1R2, PPP2R5C, PRDM1, PRDX1, PRDX2, PRF1, PRKCB, PRORP, PRSS23, PSAP, PSIP1, PSMA5, PSMB8, PSMC5, PTPN12, PTPRCAP, PTPRE, PTTG1, PYM1, R3HDM4, RAB24, RAB31, RAC2, RAD21, RAP1B, RAP1GDS1, RASGRP1, RASSF1, RASSF4, RBMS1, RCAN3, RCSD1, RGS1, RGS2, RHBDD2, RHOB, RHOC, RHOH, RNASEH2B, RNF130, RNF214, RORA, RPS14, RPS27L, RTKN2, RTRAF, RUNX3, S100A10, S100A11, S100A12, S100A8, S100A9, S1PR1, S1PR4, S1PR5, SAMHD1, SAMSN1, SARAF, SAT1, SATB1, SCAMP2, SCPEP1, SELL, SELPLG, SEM1, SEPTIN1, SEPTIN6, SEPTIN9, SERPINA1, SERPINB1, SERPINB6, SERTAD1, SERTAD3, SESN3, SGK1, SGMS1, SGTB, SH2D1A, SH3BP2, SHMT2, SIRPG, SIT1, SKA2, SKAP1, SKAP2, SKIL, SLAMF1, SLC11A1, SLC25A37, SLC2A3, SLC7A7, SLFN5, SMC4, SMCHD1, SNX20, SOD1, SPI1, SPINT2, SPOCK2, SPON2, SPTAN1, SPTBN1, SRGN, STAM, STAT1, STAT4, STING1, STK4, STOM, SUB1, SUMO1, SUMO2, SUSD3, SYK, SYNE2, SYNGR1, SYTL3, TALDO1, TAP1, TBC1D10C, TBC1D4, TBXAS1, TECR, TENT5C, TERF2IP, TGFBI, TGFBR3, THEM4, THEMIS2, THOC3, TIAM1, TIGIT, TIMP1, TKT, TLE5, TMEM176B, TMSB10, TMSB4X, TNFAIP2, TNFAIP8, TNFRSF14, TNFRSF18, TNFRSF25, TNFRSF4, TNFSF13B, TNIK, TNIP1, TOX, TPR, TPST2, TRAF1, TRAF3IP3, TRIB2, TSC22D4, TTC38, TTC39C, TTN, TWF2, TYROBP, UBC, UBE2D2, UBE2E3, UBE2L6, UBE2N, UBL3, UCP2, UQCRC2, USP15, UTS2, VCAN, VCL, VOPP1, WARS1, WASHC3, WIPF1, WNK1, XBP1, YPEL3, YWHAB, ZC2HC1A, ZC3H12D, ZEB2, ZFP36, ZYX

Column: mmc5.xlsx-30-gene
Caption: Supplementary data 5Datasets of 47 major cell types identified
Genes (1318): AAK1, AAMP, ABHD14B, ABI3, ABLIM1, ABRACL, ABTB1, ACADVL, ACAP1, ACAP2, ACIN1, ACO2, ACP1, ACSL1, ACTB, ACTG1, ACTR1B, ACTR3, ADA2, ADGRG1, ADH5, ADIPOR1, ADISSP, ADSL, AHNAK, AIF1, AIMP1, AIP, AKAP13, AKNA, AKR1B1, AKR7A2, ALDH2, ALOX5AP, ALPL, ANAPC13, ANAPC16, ANAPC5, ANP32A, ANP32B, ANXA1, ANXA2, ANXA6, AP1M1, AP1S2, AP2M1, AP3S1, APEH, APEX1, APOBEC3C, APOBEC3G, APRT, AQP9, ARAP2, ARF4, ARGLU1, ARHGAP4, ARHGDIA, ARHGEF1, ARHGEF3, ARID5B, ARIH2, ARL4C, ARL6IP4, ARL6IP5, ARPC2, ARPC3, ARPC5L, ARRB2, ASH1L, ATG16L2, ATG3, ATM, ATP1A1, ATP1B3, ATP2B1, ATP5F1A, ATP5F1B, ATP5F1E, ATP5MC1, ATP5MC2, ATP5MC3, ATP5MG, ATP6V0B, ATP6V0D1, ATP6V0E1, ATP6V1F, ATP6V1G1, ATP8A1, ATRAID, AUP1, B2M, BACH1, BANF1, BASP1, BCCIP, BCL10, BCL2A1, BEST1, BHLHE40, BIN1, BIN2, BNIP3L, BOD1L1, BORCS7, BRD2, BRWD1, BST2, BTF3, BTG2, BTN3A2, BUB3, BUD23, C11orf58, C12orf57, C12orf75, C18orf32, C1QBP, C1orf21, C5AR1, C9orf72, C9orf78, CA5B, CALR, CAMK4, CANX, CAP1, CAPN1, CAPN2, CAPRIN1, CAPZA2, CARD16, CASP4, CAST, CBLB, CCAR1, CCDC107, CCDC12, CCDC69, CCDC85B, CCDC88C, CCL3L1, CCL4, CCL4L2, CCL5, CCND3, CCNDBP1, CCNG1, CCR7, CCT2, CCT3, CCT4, CCT6A, CCT7, CCT8, CD151, CD2, CD247, CD27, CD36, CD3D, CD3E, CD3G, CD4, CD44, CD48, CD5, CD52, CD53, CD55, CD6, CD63, CD68, CD69, CD7, CD74, CD79B, CD8A, CD8B, CD96, CD99, CDA, CDC123, CDC25B, CDC26, CDC37, CDC42, CDC42EP3, CDC42SE1, CDK17, CDK2AP2, CDKN1A, CDKN2D, CDS2, CEBPB, CELF2, CEMIP2, CENPC, CEP78, CFL1, CFLAR, CFP, CHCHD10, CHLSN, CHMP2B, CHMP3, CHP1, CHST12, CHURC1, CIAO1, CIAO2B, CIRBP, CITED2, CKAP4, CKLF, CLEC2B, CLEC2D, CLEC4E, CLEC7A, CLIC1, CLIC3, CLTA, CMC1, CMTM2, CMTM6, CNIH1, CNIH4, CNN2, CNPY3, CNTRL, COMMD6, COMT, COPS6, COPS8, COPS9, CORO1B, COTL1, COX4I1, COX6C, COX7A2L, COX7C, COXFA4, CPNE1, CPPED1, CPQ, CPVL, CRBN, CREB5, CREBRF, CRIP1, CRTAP, CRY1, CSDE1, CSF2RB, CSF3R, CSNK1D, CST3, CTSA, CTSB, CTSH, CTSS, CTSW, CUL1, CUL4A, CUL5, CUTA, CWC25, CWF19L2, CXCL1, CXCL8, CXCR2, CYB561A3, CYB5R3, CYBB, CYC1, CYCS, CYFIP2, CYP4F3, CYRIB, CYSTM1, CYTH1, CYTH4, DCK, DCTN1, DCTN2, DDOST, DDX24, DDX39A, DDX3X, DDX5, DDX54, DDX6, DEF6, DENND10, DENND1C, DENND2D, DENND3, DGAT2, DGCR6L, DHRS7, DIP2A, DNAJB1, DNAJB6, DNAJC7, DNMT1, DOCK10, DOK2, DPEP2, DPP7, DRAM2, DSTN, DUSP1, DUSP2, DYM, DYNC1H1, DYNC1LI1, DYNLL1, EAPP, ECH1, EDF1, EEF1A1, EEF1B2, EEF1D, EEF1G, EEF2, EID1, EIF1AY, EIF2A, EIF2AK1, EIF2S3, EIF3A, EIF3D, EIF3E, EIF3F, EIF3G, EIF3H, EIF3I, EIF3K, EIF3L, EIF3M, EIF4A1, EIF4A2, EIF4B, EIF4G2, EIF4H, EIF5B, ELOB, EMC10, EMC4, ENO1, EPRS1, ERGIC3, ERP29, ETF1, ETFA, ETS1, EVI2A, EVI2B, EVL, EWSR1, EZR, FAM177A1, FBL, FBXL5, FBXO7, FBXW5, FCER1G, FCGR2A, FCGR3B, FCGRT, FCMR, FCN1, FCRL6, FERMT3, FFAR2, FGFBP2, FKBP11, FLNA, FLOT1, FLT3LG, FMNL1, FNBP4, FNIP1, FOXO3, FOXP1, FPR1, FPR2, FTH1, FTL, FUBP1, FXR1, FXYD5, FYN, FYRD1, G0S2, G3BP1, GABARAP, GABARAPL2, GADD45GIP1, GBP2, GCA, GET3, GIMAP1, GIMAP7, GK, GK5, GLG1, GLIPR2, GLO1, GLOD4, GLUD1, GLUL, GMFG, GNA13, GNAI2, GNAI3, GNG10, GNG5, GNLY, GOLGA4, GORASP2, GPATCH8, GPCPD1, GPI, GPR65, GPRIN3, GPS1, GPX4, GRAP2, GRB2, GRSF1, GSTK1, GSTO1, GSTP1, GTF2F1, GTF2I, GTF3A, GYPC, GZMA, GZMB, GZMH, GZMM, H1-4, H2AC19, H2AZ1, H3-3A, H3-3B, H4C3, HACD4, HADHA, HCK, HCLS1, HCST, HDAC1, HDDC2, HECTD1, HELZ, HEXA, HIGD2A, HINT1, HK1, HLA-A, HLA-B, HLA-DMA, HLA-DMB, HLA-DPA1, HLA-DPB1, HLA-DQA1, HLA-DQB1, HLA-DRA, HLA-DRB1, HLA-DRB5, HLA-F, HMGA1, HMGN1, HMGN2, HMGN3, HNRNPA0, HNRNPA1, HNRNPA2B1, HNRNPA3, HNRNPDL, HNRNPH2, HNRNPM, HNRNPR, HOPX, HPS1, HSBP1, HSD17B10, HSP90AA1, HSP90AB1, HSP90B1, HSPA8, HSPB1, HSPE1, ICAM1, ICAM2, ICAM3, ID2, IDH2, IDS, IER2, IER3, IFI27L2, IFI6, IFITM1, IFITM2, IFITM3, IFNAR1, IFNGR1, IGBP1, IGFBP7, IGSF6, IKZF3, IL10RA, IL16, IL17RA, IL27RA, IL2RB, IL32, IL7R, ILF2, ILF3, ILK, IMP3, IMP4, IMPDH2, INPP4B, INTS10, IQGAP1, IRF1, IRF2, IRF8, IRS2, ISG20, ITFG2, ITGA4, ITGAL, ITGB1, ITGB7, ITK, ITM2A, ITM2B, IVNS1ABP, JMJD1C, JPT1, JUN, JUND, KCNA3, KCNAB2, KDELR1, KDM4C, KDM6B, KIF2A, KLF12, KLRB1, KLRD1, KLRF1, KLRG1, KMT2A, KRAS, KTN1, KXD1, LAIR1, LAMTOR1, LAMTOR4, LAMTOR5, LAPTM4A, LASP1, LAT, LBH, LBR, LCK, LCP1, LDHA, LDHB, LDLRAP1, LENG8, LETMD1, LGALS1, LGALS2, LGALS3, LILRA2, LILRB3, LIMD2, LIME1, LIMK2, LIMS1, LIPA, LITAF, LNPEP, LPIN2, LPXN, LRBA, LRP10, LRRFIP1, LRRK2, LSM4, LSM8, LST1, LTA4H, LTB, LUC7L3, LY6E, LY86, LY96, LYAR, LYN, LYSMD2, LYZ, M6PR, MACF1, MAF1, MAFB, MAGED2, MAN2B1, MAP1LC3B, MAP4K1, MAP4K4, MAPK1, MAPRE2, MARCKS, MAT2A, MATK, MAX, MBNL1, MBOAT7, MCRIP1, MCUB, MDH1, MDH2, MED10, MED13L, MED15, MEGF9, METAP2, METTL26, MFNG, MICOS13, MIDN, MIF, MLF2, MME, MNDA, MOB1A, MOB3A, MPG, MPPE1, MRPL10, MRPL20, MRPL3, MRPL4, MRPL43, MRPS15, MRPS21, MRPS34, MRPS7, MS4A6A, MS4A7, MT-ATP6, MT-ATP8, MT-CO1, MT-CO3, MT-ND1, MT-ND3, MT-ND4L, MT-ND5, MT-ND6, MTDH, MTFP1, MTG1, MTHFS, MTSS1, MX2, MXD1, MYADM, MYCBP2, MYDGF, MYH9, MYL6, MYO1F, MYO1G, MYO9B, MZT2B, NAAA, NABP1, NACA, NAMPT, NAP1L1, NASP, NBPF26, NCF1, NCF2, NCF4, NCKAP1L, NCOA1, NCOR1, NCR3, NDEL1, NDFIP1, NDUFA1, NDUFA13, NDUFAF8, NDUFB1, NDUFB2, NDUFB3, NDUFB6, NDUFB7, NDUFB9, NDUFS3, NDUFS5, NDUFS7, NDUFV1, NDUFV2, NELFCD, NEMF, NFATC2, NFE2L2, NFKBIA, NFKBIZ, NGRN, NHP2, NIBAN1, NINJ1, NKG7, NKTR, NME2, NONO, NOP10, NOP53, NOP58, NOTCH2, NPM1, NR4A1, NRBF2, NRGN, NSA2, NT5C, NUCB1, NUCKS1, NUCLEOLIN, NUDC, NUDT5, NUP214, NUTF2, OAZ1, OFD1, OGT, OLA1, OPTN, ORMDL3, OSBPL8, OSTC, OSTF1, OTUB1, OXA1L, OXNAD1, P2RY8, P4HB, PA2G4, PABPC1, PAFAH1B2, PAK2, PARK7, PAXX, PCED1B, PCM1, PCNP, PCSK7, PDCD6, PDE4B, PDE4D, PDIA3, PDIA4, PDIA6, PEBP1, PELI1, PEPD, PET100, PFDN5, PFKL, PGD, PGRMC1, PHACTR1, PHB1, PHB2, PHF20L1, PHPT1, PICALM, PIK3IP1, PIK3R1, PILRA, PIM3, PITPNC1, PJA2, PKM, PKN2, PLAAT4, PLAC8, PLAUR, PLD3, PLEC, PLEK, PLIN3, PLK3, PLSCR3, PMPCB, PNISR, PNN, PNRC1, POLR1D, POLR2B, POLR2E, POLR2G, POLR2L, POLR3GL, POMP, POU2F2, PPA1, PPBP, PPDPF, PPIA, PPIB, PPIF, PPIH, PPM1G, PPP1CB, PPP1R18, PPP2R1A, PPP3CC, PPP4C, PPP4R2, PPT1, PRDX1, PRDX3, PRDX6, PREX1, PRF1, PRKACB, PRKAR1A, PRKCH, PRKCQ, PRMT1, PRMT2, PRMT2IP, PRNP, PROK2, PRP4K, PRPF8, PRR13, PRRC2B, PRRC2C, PRSS23, PSAP, PSMA1, PSMB3, PSMC5, PSMD2, PSMD8, PTBP1, PTDSS1, PTGER2, PTGES3, PTGS2, PTMA, PTPN12, PTPN18, PTPN4, PTPRCAP, PTPRE, PTRHD1, PWP1, PYGL, PYHIN1, PYURF, QKI, QPCT, R3HDM4, RAB11B, RAB18, RAB1A, RAB29, RAB2A, RAB31, RAB4A, RAB5A, RAB5C, RAB5IF, RAB7A, RACK1, RAD23A, RAF1, RALBP1, RAN, RANBP1, RAP1B, RAP1GDS1, RAP2B, RASA3, RASAL3, RASGRP2, RASSF1, RASSF4, RBBP4, RBBP7, RBL2, RBM17, RBM23, RBM25, RBM3, RBM6, RBM8A, RBMX, RCAN3, RECQL, RER1, RESF1, REX1BD, RGL4, RGS10, RGS19, RGS2, RHOC, RHOF, RHOG, RHOH, RICTOR, RILPL2, RIPOR2, RNASEK, RNASET2, RNF115, RNF125, RNF126, RNF130, RNF149, RNF213, RNH1, RNPS1, RORA, RPL10, RPL10A, RPL11, RPL12, RPL13, RPL13A, RPL14, RPL15, RPL17, RPL18, RPL18A, RPL19, RPL21, RPL22, RPL22L1, RPL23, RPL23A, RPL24, RPL26, RPL27, RPL27A, RPL28, RPL29, RPL3, RPL30, RPL31, RPL32, RPL34, RPL35, RPL35A, RPL36, RPL36A, RPL37, RPL37A, RPL38, RPL39, RPL4, RPL41, RPL5, RPL6, RPL7, RPL7A, RPL8, RPL9, RPLP0, RPLP1, RPLP2, RPN2, RPS10, RPS11, RPS12, RPS13, RPS14, RPS15, RPS15A, RPS16, RPS17, RPS18, RPS19, RPS2, RPS20, RPS21, RPS23, RPS24, RPS25, RPS26, RPS27, RPS27A, RPS27L, RPS28, RPS29, RPS3, RPS3A, RPS4X, RPS4Y1, RPS5, RPS6, RPS7, RPS8, RPS9, RPSA, RSF1, RSL1D1, RSL24D1, RSRC2, RSRP1, RTF2, RTN4, RUNX3, S100A10, S100A11, S100A12, S100A4, S100A6, S100A8, S100A9, S100P, S1PR1, S1PR5, SAE1, SAFB2, SAMD3, SAMHD1, SAT1, SAT2, SCAMP3, SCML4, SCP2, SDCBP, SDF2, SDF4, SDHA, SDHC, SDR39U1, SEC11C, SEC14L1, SEC61A1, SEC62, SELENOH, SELENOW, SELL, SEM1, SEPTIN1, SEPTIN6, SEPTIN9, SERBP1, SERINC3, SERPINA1, SET, SF3A2, SF3B1, SF3B2, SF3B6, SFPQ, SFSWAP, SFXN1, SH2D1A, SH2D2A, SH3BGRL, SH3BP1, SH3GLB1, SHOC2, SIGIRR, SIRAL2, SKAP1, SLA2, SLC11A1, SLC25A3, SLC25A37, SLC25A38, SLC25A39, SLC25A5, SLC25A6, SLC2A3, SLC38A1, SLC3A2, SLC7A7, SLFN5, SMARCC2, SMCHD1, SMDT1, SMIM10L1, SND1, SNRNP200, SNRNP70, SNRPA, SNRPA1, SNRPB, SNRPC, SNRPD2, SNRPF, SNRPN, SNX17, SOCS3, SOD1, SOD2, SORL1, SP110, SPAG7, SPAG9, SPG21, SPI1, SPN, SPNS1, SPOCK2, SPON2, SPSB3, SPTAN1, SQOR, SRA1, SRGN, SRP72, SRP9, SRPK1, SRPRA, SRRM2, SRRT, SRSF10, SRSF11, SRSF2, SRSF3, SRSF7, SRSF8, SSB, SSH2, SSR2, SSR3, SSR4, SSRP1, ST13, ST3GAL1, STARD7, STAT3, STAT4, STING1, STK17B, STOM, STX11, STX3, SUCLG2, SUMF2, SUMO1, SUMO3, SUN2, SUPT5H, SYNCRIP, SYNE1, SYNE2, SYTL1, SYTL3, TADA3, TAF12, TAF15, TAF1D, TAF3, TAGAP, TAGLN2, TALDO1, TBC1D10C, TBXAS1, TC2N, TCF7, TECR, TGFBR3, THEMIS2, THOC2, TIAL1, TLE5, TLN1, TLR2, TMA7, TMBIM4, TMBIM6, TMC6, TMC8, TMED2, TMED4, TMED9, TMEM109, TMEM154, TMEM160, TMEM176B, TMEM243, TMEM256, TMEM59, TMEM71, TMSB10, TMSB4X, TMUB1, TMX4, TNFAIP2, TNFAIP8, TNFRSF10C, TNFRSF14, TNFRSF1A, TNFSF13B, TOMM20, TOMM22, TOMM5, TOMM7, TPP1, TPP2, TPT1, TRA2B, TRABD, TRAF3IP3, TRAM1, TRAPPC6A, TREM1, TRIB1, TRIM44, TSC22D3, TSEN34, TSEN54, TSPAN32, TSPO, TSPYL2, TTC3, TTC38, TUBA1A, TUBA1B, TUBA1C, TUBB, TUFM, TUT7, TXK, TXN, TXNDC17, TXNIP, TYMP, TYROBP, TZMP1, UBA52, UBAC2, UBC, UBE2D1, UBE2F, UBE2G2, UBE2J1, UBE2V1, UBE3A, UBL5, UBXN1, UCP2, UFC1, UHMK1, UQCR11, UQCRB, UQCRC1, UQCRC2, UQCRH, URM1, USP10, USP15, USP36, UTRN, UXT, VAMP2, VAMP3, VAMP8, VAPA, VASP, VCAN, VCL, VCP, VDAC1, VDAC2, VDAC3, VMP1, VNN2, VPS13C, VPS36, VPS4A, VPS51, VTI1B, WDR26, XBP1, XPO6, XRCC6, YARS1, YBX1, YIPF3, YME1L1, YTHDF2, YWHAB, YWHAQ, ZAP70, ZBED11, ZEB2, ZFAND6, ZFP36, ZFP36L1, ZFP36L2, ZFR, ZNF267, ZNF428, ZNF706, ZRANB2
